Paper: PMC5804110
Source: Rummagene, which extracts columns of genes from supplementary tables. Genes are given as human symbols even where the study used another organism, and not in the table's order.

Column: ECAM2017-4287890.nxml--Gene_name
Genes (5): CAT SOD3 SOD2 CYP2E1 SOD1
